Paper: PMC11880893
Gene lists read by software from the paper's tables and supplementary files (Rummagene). Names were converted to human gene symbols, whatever the organism studied; row order is not kept.

Column: v1.xml-Table_3-Gene
Genes (20): CYBB IFNG IFNGR1 IFNGR2 IL12B IL12RB1 IL12RB2 IL23R IRF1 IRF8 ISG15 JAK1 MCTS1 RORC SPPL2A STAT1 TBX21 TYK2 USP18 ZNFX1
